Gene lists read by software from the paper's tables and supplementary files (Rummagene). Names were converted to human gene symbols, whatever the organism studied; row order is not kept.

Genes (17): ALDH1A3, AP3M2, ASXL1, ATRIP, DNAJB12, DNMT3A, FAM193A, GRM5, HECTD3, JPH2, MAGI2, MORC1, NCALD, NECTIN1, SH3BP1, TBC1D8, TBKBP1
Column: oncsis201425a.nxml--Gene
Caption: amino-acid sequence of proteins (Table 1). Sixteen copy number gains, 1 copy number loss (**Table 2**)  Copy number variantsZEB2CYTIPTMEFF2HDAC4FBXW7HOXA gene cluster, MIR196BTARPSLC45A4, DENND3ANXA1, ALDH1A1NOTCH1, MIR4674RASA3IGF1RTBCD, ZNF750, B3GNTL1ZNF331, DPRX, MIR520 clusterSIK1MIRLET7B, MIR3619, MIR4763

Genes (9): CYTIP, FBXW7, HDAC4, IGF1R, RASA3, SIK1, TARP, TMEFF2, ZEB2
Column: oncsis201425a.nxml--Overlapping_genes

Paper: PMC4150211
